Paper: PMC6626087
Gene lists read by software from the paper's tables and supplementary files (Rummagene). Names were converted to human gene symbols, whatever the organism studied; row order is not kept.

Column: 41687_2019_Article_139.nxml--Component
Caption: The analysis revealed that there were two factors with their eigenvalues exceeding 1, explaining **5**  Principal Component analysis and Monte Carlo PCA for parallel analysis of the I-RNLIC1C2C3C4C5C6C7C8C9C10C11
Genes (8): C12orf57 C2 C3 C4A C5 C6 C7 C9
